Source: Rummagene, which extracts columns of genes from supplementary tables. Genes are given as human symbols even where the study used another organism, and not in the table's order.

Genes (5): CD34, STAT6, CD99, BCL2, SMN1
Column: v1.xml-Table_2-Marker

Paper: PMC5680135
